Paper: PMC12178937 (part 4 of 4)
Gene lists read by software from the paper's tables and supplementary files (Rummagene). Names were converted to human gene symbols, whatever the organism studied; row order is not kept.

Column: mmc6.xlsx-L_MAFF_KDvsD_MAFF_KD_deg_all-gene_name
Genes (1323): ZFAND2A YTHDC1 SLC7A9 VPS26C IER5 TNFSF9 GPN2 ZXDC NPIPB13 AHR CPSF6 SLC3A2 SIRT3 TBXA2R HAPSTR1 TBPL1 SLC7A4 ID1 ETS2 FAM43A SNX22 GADD45A RRAGC JUNB NUP153 DMAP1 PPP1R10 PEX11B PPP1CB ZSCAN2 MAEA GORASP2 NEMP1 TTYH1 DUSP8 ARMCX1 DLX3 LRRC20 SERP1 HECW2 SF1 RNF111 DONSON SMCR8 RGS9BP ALKBH5 UGDH NBEAL2 BAALC GNB3 SPATA13 PCYT1B UNC5B DIS3L PTGES3 NPIPB3 STPG3 DISC1 SNAI1 ZFX SLC23A3 RNMT ELF4 DTX1 LRFN1 PPP1R18 ABCC10 CPEB4 SAFB2 E2F7 KCNA2 GZF1 RTL1 VWA5A BACH1 PPP1R3C FAM222A LACTB DNAJB1 ZNF473 KCTD5 SLC38A3 NUS1 KEAP1 TSPYL2 KLHL3 EREG PDF TNS3 UBN1 DNASE1L2 AMER2 NDRG1 FSCN3 TMX4 C17orf113 ERN1 B3GALT9 SEC61G SPACDR GPRIN2 TRAM1L1 PCDH8 LAMTOR3 CAMSAP2 GPR146 CHRDL2 IFT27 STIP1 SYNJ2BP TRA2B FBXO34 G6PC2 RREB1 YTHDF3 ZNF396 GFPT1 UPF3B PPL MAPK14 PHF13 SCRN2 AMOTL2 C16orf86 DHFR2 DNAJB4 SLAIN2 ORC6 TBC1D20 PGM3 RNPC3 PCDHA9 SPON1 KCTD4 ZDHHC18 GALK1 ZNF581 PRMT7 MAGED4 CLN8 CCDC9 ARIH1 STUM ZNF550 SOD1 GPR75 SLC9A9 RYBP PDGFA SPINDOC FAXDC2 CREBRF NAB2 GSR TEF ATP6V1C1 PDXK ATF3 GCNA UBQLN2 PXMP4 ZDHHC24 AKAP17A UBE2D3 RABL2A ACBD3 MSL3B MIA2 HEXIM2 ZC3H12B NHLH1 SNORC EIF3A GPER1 ILF2 JUND SEMA4G SUOX VWA8 RAB5A APOLD1 UBE2B BAG3 SLC25A25 NOG CHMP1B CDKN1A CENPN LRRC59 OTUD1 GAS1 CCT2 TXN TBK1 SRXN1 TUBG2 ERBB3 OSCP1 LYSMD3 TRIM6 KIF7 ZNF641 ID3 PHF23 GMEB2 ZNF30 DNAH7 HSPA8 GCNT1 ZNF84 ACSS3 DDX47 HNRNPAB PANK3 BOLA1 PLEKHG3 TF ABHD2 CCDC117 SLC41A2 SS18L1 OXLD1 IRAK1BP1 SPAG8 NECAB2 SLC39A14 ARHGAP20 CLCF1 TRIM27 CIRBP SLC1A3 NUMBL ANKLE2 APOE PTGS2 ALKBH3 DEDD2 BRPF3 UBE2O ADAM8 SOX30 SALL2 ZNF514 PPFIA4 NPIPB5 CDR2L MTERF2 PANK2 DHX34 AHCTF1 CRYM CAMK2G TRIM23 WDR81 COQ10B SFPQ NUP98 ZC4H2 H6PD SPDYE2 KDR PER1 NPHP1 WEE1 OSBPL5 DNAJA1 ICA1L SLC35D3 IRF2BPL SMAD4 GALT PRMT2IP CRK PLIN2 BBS10 YWHAG ANKRD34A PFKFB3 FRZB SLC29A1 RBBP6 TBX3 DOP1A FOXN2 TXNIP ZBTB5 FER1L6 ZNF574 HRCT1 CALHM5 HECA CCDC138 CACYBP SMNDC1 TET1 ZNF598 SIX1 BRD4 GLIPR2 FUT2 TSC1 SLC2A3 COA7 PDLIM7 NIPSNAP3B FREM2 GPC2 ESF1 RHOB TENT4A ZBTB26 SIRT7 CCDC116 DYRK3 SIAH2 ARMC9 C1QL1 TOR1AIP1 CAPN5 NXT1 ITPKA SCUBE2 HSPA14 PPM1D PIWIL4 EID2B ACADSB VASN TAF7 ZNF101 SELENOK PJVK TRERF1 SPEN SLC25A33 PRR16 HNRNPF POLL MISP GCLM CEL INHA SOX13 YTHDF1 MXD1 TMEM268 TENT5C PROSER3 TBX19 PBXIP1 PTK2B E2F6 KDM5B SGSM3 FRY FAM117B GNPDA1 SETD5 TERF2IP RALA NR2F1 SLC25A35 AMH INSIG1 CRTAM KLHL26 PFAS SNX10 ZBTB43 CENPV GABRG3 RNF144B ZNF19 ZNF608 GNL2 CYTH2 VCPIP1 SWAP70 PRPF39 PPP1R15A NAT10 NMD3 CTNNA2 AVIL ARHGAP27 RIT1 ZNF879 NCR3LG1 MYO18A OR10A6 OSBP UBALD1 RIOK2 PIP4P1 CCDC89 NAA50 RP2 OSBPL2 NDEL1 FBXO33 TBXAS1 TMEM234 DEPP1 INAVA CD276 NUAK1 MIS12 RLIM OR1F1 FNBP4 MAFF ZNF669 ZNF620 COBL PITPNB NAE1 ACP6 AKIRIN2 CASP3 MAP3K1 RTKN RNF43 CEP131 GPBP1 MYCN CYB561D1 FBXL12 CNBP PLEKHA3 C1orf74 ETV6 GPM6A BAZ2A TMEM263 PTGFR UBE2G1 HYOU1 AHI1 ACVR1 SETD1B CLCN6 NUFIP2 CAVIN2 DERL3 QRICH2 CD7 LSM10 ZNF317 UBAP2L SKA1 ZNF692 AHSA1 ATP1A2 IFT38 MIMS1 TRIM66 AKAP1 CCDC62 TFB2M CSRNP1 ZNF419 TCP1 KHDC4 SMAD3 TFG TLCD3A PSMC6 CCNG2 EIF4A2 IRF2BP2 GRAMD1B DNAH9 SGSM1 ASB6 ZNF878 XPA TRIM68 SYVN1 MPI SSH1 C10orf88 KCNJ8 EIF1AD MACROH2A2 SSX2IP MCL1 TRIB3 CHORDC1 C9 ZNF618 MAPK6 UBFD1 MRNIP GABRR2 CTBP2 STRIP2 DUSP10 BOD1 PAK2 SAMD8 SLC35A2 RWDD2B COQ3 TRIB1 POFUT2 NCOA6 SYNPR RIPOR2 ANKRD11 UBALD2 NBPF19 BAG5 GJC1 FRMD8 DNAAF3 PCF11 WHAMM DUSP7 ZFP36L1 RAX WAC S1PR1 TOB2 HMGXB3 COL9A1 SQSTM1 SWSAP1 ZBTB2 TMEM94 ALAD ATP6V0B C1QTNF7 HSP90AB1 PRRC1 CNTFR FNIP2 BRICD5 DNAJC2 LATS2 SLC25A27 CORO2A CHST2 ZBTB7A SPATA6 KPNA2 NLRP10 VSTM5 CORT WDR88 RAD9A VPS37A CRIPT NANP SCYL1 GCLC AGO1 MAP1S ARL5B SPRY1 SRSF7 DNAJB9 TMEM53 TTBK1 ZNF215 EPN3 TTC34 TRPM7 HSP90AA1 NEK3 SAFB MTPAP GTF2H1 EXOG ELOA ZNF485 RNF145 PABPC5 FRAT2 CCDC190 ATP13A3 SEC16A HEG1 HSPA1A RGPD6 ECPAS NHEJ1 SUGT1 IFT81 ARL8A POLR3D BLOC1S3 BAZ1A SUFU ARR3 TXNRD1 RAE1 FLCN CHN1 IDI1 RELT TTC14 SOWAHA GPR158 NFKBIB TIGD3 ATXN1L GGACT TCEAL9 ETNK1 ODC1 SETD4 YY1 RAB21 TRAF6 NPM1 KRT40 SPART GUCY1A1 SPTY2D1 SELENOS TRIM46 GOLPH3 IRGQ PRPF38B NCK1 STAB2 C5AR2 KLHL24 FNIP1 HYPK MEX3B TAS2R14 TOPORS RAB33B NPY2R OSER1 GOLGA4 PNMA8B AKNA SOWAHD SDF2L1 AGGF1 LSMEM1 GPR150 ZNF792 C8orf48 H3C8 MSC ENTPD7 DNAJC3 ZNF432 NGFR DUSP16 KDM2A TTYH2 WDR31 PANO1 DDX3X GAREM2 LIN54 FOXI3 TRIM16 ZCCHC2 PTPA GPATCH2L CARMIL1 BRD1 SCAF4 MAFG RAB1A RIMKLB NLRX1 BTF3L4 PARP2 RCC1 HIVEP1 MYO5B AK6 SACM1L WDR43 ZNF827 TTC8 HERPUD1 GMPPB USP36 NIPA1 SKP2 SLC37A4 C14orf119 CCDC93 VASH2 MVB12B PLGLB2 AFF4 TBC1D2 NXF1 POLR3GL SLC7A8 HIPK3 GPX3 NHS TPST1 STARD3NL CHI3L2 POLR2C WIF1 MOB2 GAD2 RNF24 PATZ1 PCSK2 CFP ETS1 BORCS8 STX5 PLPP6 RNF150 NPC1 SLC25A38 EDNRB CCT6A KIF1B BRPF1 ABCB6 SLBP ARMCX5 ARF6 JMJD6 MRI1 MCHR1 DUSP14 MAPK4 KLF6 DNTTIP2 PPIF KDSR CNTD1 SIRT1 KLF2 NFE2L2 CCNT1 SRSF6 TMF1 SYS1 ATF2 PPM1J STC2 ABHD11 SYBU TMED5 NGF CYP46A1 HPF1 ZNF275 AEN HNRNPA2B1 UBXN7 AVL9 CCNL1 WDR20 MSH4 PRPF40B SNRPB2 SLC43A2 TMEM177 CYCS RBM48 PLLP FPGT-TNNI3K ZNF462 LPIN2 RAPGEF5 PGD CYP1B1 RSRC2 NCOA5 IQCN CRYL1 TIPARP JMY UFM1 ARHGEF37 ULK1 RAB11FIP4 METTL17 RGS20 GDF15 KCNE4 PRDM6 OSBPL7 PRDM2 MPPED2 CEBPB TATDN3 NPR2 TBX6 MYO3B COL20A1 STPG4 ABL2 KLF16 PRICKLE1 ZNF418 ZBTB21 DUSP5 EIF4EBP2 NAT14 TRPT1 CHRNA10 HSPBAP1 TEX30 KLHL21 ADNP2 LEMD3 PDXDC1 ZFP36 ZNF263 IKZF2 SEC24A RHEBL1 SPAAR SAMD4B CNNM4 SPAG9 ZXDB CGN RHBDL1 NOLC1 PHLDB2 PPP1R15B RFXAP RAN ZCCHC3 H2AX ETV3 ALDH3A2 GPR180 CDH20 VMAC CPT2 OR2A7 C1orf52 TIGD2 TP53RK MAP10 KANSL2 ZCCHC14 CBLB CNOT4 ZFAND5 RB1CC1 DLG3 ANKRD27 ZNF696 NAPSA SLC2A11 PRMT6 IFRD1 ITPRIPL2 ZNF565 UTP18 E2F3 NUDT13 ALKBH8 ARL6IP1 IPMK PNKD CLIC2 AKAP6 DCP2 AKIP1 CDKN2AIP TTC12 TTLL7 SPIN3 SERTAD1 SENP5 CYP27B1 NCOR2 PIK3R3 WIPI1 CAPS FCSK TOP3B NT5C1A GOLGA8R AGFG1 UBAP1 CEP104 THBD RNF168 BCAS1 NR4A3 PPRC1 UBE2Q1 MED10 NIT2 GNL3 ZBTB34 CKS2 C2CD2L RAB36 ACBD4 MPHOSPH10 RBM14 EDC3 PNMA8C MYO7A ELK1 ANGPTL4 GTF2E2 CRY1 PPP4R3A OTULIN TOP3A YKT6 ADORA1 TMEM231 FOSB TGIF2 XBP1 ZMYM3 TXNL1 DBT CGAS PPP1R3B POLR3E SACS STX1B CORO7 DPYSL5 MEGF10 PITHD1 OSGIN1 UBIAD1 MIDN ZSWIM6 IQCC IKBKE DHX15 LPIN1 CLDN12 ARHGEF26 CAMK4 MRPL18 FAM181B DHODH PIK3IP1 KBTBD8 NXPE3 SOX18 PPOX NUP58 KLHDC8A DNA2 TOR1AIP2 TSEN2 ARMCX3 ZNF331 CDR2 C14orf132 ATP6V1B2 QRFP IKBIP HNMT PNLDC1 LARP4 ZNF805 SIX4 ACOT2 SPATA2L BANP DCAF16 MACO1 HDDC3 PPP1R12B UPF2 TBC1D15 HSPE1-MOB4 ZNF780B KCMF1 PLK3 STAT5A RAB22A DR1 VGLL4 RDH5 MEF2A NDRG2 RNF152 PDIA4 PSMC3IP TESK1 TPRN ZNF345 ADPRHL1 MEX3C PRDM4 SMAD7 PTP4A3 TKT MSANTD3 BRD3OS SH3TC2 USP31 ZNF451 OTUD3 PARN CCDC87 GATAD2A ARFGAP3 ZNF844 PIM3 CSRNP3 MAT2A SERF1B LRIG3 SAMD13 UBE2C TFDP2 CNTRL LFNG KIAA0513 BTBD7 SDCBP ANKRD12 NFIL3 TCP11 TNPO1 AKR1C3 TRAPPC5 KLHL15 PHF21A ANKRD36B MSL1 NOP56 ALAS1 PLEKHB1 SPATA33 C17orf67 KIF5A WNK2 TSPYL4 NRIP2 VWCE CCDC127 AMDHD2 HBEGF MAP4K5 TFE3 DNAJC25 ZNF491 PET117 HIPK2 HLX SMN1 SORCS1 BHLHE40 TTL USP38 LIN52 ZNF658 SBNO1 IFT56 FEM1C PIM1 NCBP2AS2 FBXL22 ZNF408 SPATA31H1 SAMD11 LZTS1 DHX35 SLC27A6 ATG101 NXPH3 SNX16 PLA2G4A RASL11A POLG FPGT CC2D1A RANBP3L PLEKHM1 AMMECR1L PPM1N HSPE1 ZNF33B MTIF2 ZNF563 ZNF534 DNAJA4 SEC24D GCSAM BTG3 SPDYE5 RBM45 SYT15 TADA2B DYRK1A ITPRIP EHMT2 FOXK2 CHAC1 NR2E1 AKAP7 APPBP2 ABCC9 CLDND1 HTR2B GDNF ANKRD36 LMTK2 PAQR8 HSPH1 C8orf58 DUS4L METTL18 TMEM81 TANK WDR33 HAVCR1 JUN GFAP PPID TIGD5 NAA30 RND3 GASK1B SEMA4B CCDC184 NOP58 SPHK1 DERL2 MNT ARC TSC22D2 CYSRT1 ANXA2R TGIF1 JDP2 COG3 GOLT1B UAP1L1 IKZF5 INPP5B TAB1 SACK1G ZNF404 ST13 USPL1 CSGALNACT2 ARFGAP1 SDE2 BTG2 KDM6B CCDC180 THYN1 FASTKD5 MAX ZFYVE1 MED26 NOCT SRSF3 ING1 DRC4 PNPLA8 SSTR1 TRAF4 C9orf152 DOC2B LRRC31 COPB1 KRT80 ELL BNIPL RBM39 RNF185 HSPD1 CRKL CXorf38 MYC MRTFB LYAR GNA13 ARL4A TRA2A PXDC1 ALG2 FLVCR1 MTCL2 EIF5 HIC2 SLC19A2 IPO7 COG2 RAB35 FBXO30 PPARA NRBF2 TMCO6 ZBED3 EIF1 TUBGCP5 ADM CRYAA RASD2 L3MBTL1 ZNF662 GPR37 CBX7 WDR26 TARBP1 DNAJC28 SPACA6 ETF1 EIF3J ZNF136 BBS2 VPS18 ADAT2 DUSP11 ADRA1B IKZF4 EEF1AKMT4 POLR3C CDC37L1 RFX5 TMEM39A SLC30A1 ZNF460 ZBED4 ZNF800 EIF4A3 ACCS CCDC71L GSDMB SERTAD4 SLC35E1 DUSP1 DIPK1C RAP1B MKS1 VPS26A KANSL1L SOX9 GNRH1 DKC1 FAM53C SPATA7 MANF ARL8B PLEKHM2 RNF19B PIGC JPH2 MFNG RIOK3 DNAJB6 FHDC1 ANAPC4 CCDC154 UBC FXR1 TTLL5 SLC17A5 KCTD21 ARHGAP28 GLA HSPA5 PIGA GTF2B STAM CCDC191 COX18 DDX39A TLNRD1 WNT8B FKBP4 PSPN CHKA FAM50B JOSD1 KITLG SLC25A34 TKFC PPP2CA FEM1B SUCO PPP3R1 SRP68 RAB9A IFT70A EIF2AK3 AGO2 CHST14 HMOX1 HSPA1B IL6R IL12A B3GALT2 DUSP4 RBM15 HRH4 KCNJ10 COLEC12 VCPKMT PACS1 HCAR1 AIF1 PURB NR4A1 FANCF PPP3CC PLEKHA2 CD53 MAST4 PCK2 GPM6B BRD2 ZNF526 SGK1 PHF1

Column: mmc8.docx-1-Gene
Genes (6): MAFF AKAP12 GFAP MT1G MT1E RLBP1
